Source: Rummagene, which extracts columns of genes from supplementary tables. Genes are given as human symbols even where the study used another organism, and not in the table's order.

Genes (7): TERT STN1 ZNF208 PXK ACYP2 NAF1 CTC1
Column: v1.xml-Table_2-Nearby_Gene

Paper: PMC7334088
